Paper: PMC12721125 (part 63 of 164)
Source: Rummagene, which extracts columns of genes from supplementary tables. Genes are given as human symbols even where the study used another organism, and not in the table's order.

Column: peerj-13-20467-s006.xlsx-c5_go_v2023_2_Hs_symbols-Unnamed_160
Genes (1021): BRINP1, PDCD10, MORN5, ARF3, AVP, TIMM9, CABP1, RPL28, PPP1R3D, CITED2, RYR1, KCNAB2, PPP3CC, PTHLH, P4HB, GATA4, NKX6-1, RIMS2, CHEK1, BSN, HDAC6, ZDHHC7, HSP90AA1, WEE2, GLTP, CCDC8, CORO2B, MISO1, CD274, FOS, MARCHF7, FMO5, FZD3, TRMT10C, CACNG7, DLG4, CASQ1, TFPI, PRICKLE1, SH3GLB1, NPLOC4, PCK2, DCAF5, LLGL1, KIR3DL1, SERPINA5, TWF1, MCL1, RAP2A, VPS33B, SH3BP1, SKIL, ECT2L, CBLL1, FCER1G, WNT2, DDX41, GZMA, EIF2AK3, GP6, POLG2, SOD3, EEF2K, E2F2, ECE1, MYL4, METTL18, PTPN7, CD177, OR2T27, TUFM, ATP5MC1, IGFBP2, SHLD3, IFT57, GRB2, WNT3A, SYK, CCL18, FGF13, CREG1, NKX2-2, CLTC, IQGAP3, NKX2-1, PCCA, BOD1L1, KCNT2, ECSCR, SLC6A1, PPP2R1A, PDK2, GABRA6, ESR2, SDCBP, CPEB3, TWIST1, NRBP2, MLPH, SPRY2, JMJD6, KCNH3, ZNF513, ATAD2B, BCAR1, FIS1, GABRA4, APOH, PRDX2, MYOCD, FBXO40, PLCB1, DMD, PLET1, CFH, PLA2G4A, EFNA1, EXOSC2, FGF10, RHOA, S100A9, CDC42EP2, ELAVL1, SQSTM1, LGALS2, BRWD1, VEGFB, GBP5, TGFBR2, CAMK1, CACTIN, NGEF, PAN3, IL15, CDHR2, TMEM100, GRIN3B, FBXO4, C1QA, IFNA2, ERC1, SNRPB, FARP1, SURF4, CYB5A, RBM22, MLST8, CDC20, PRKCZ, PLAC8, RRS1, DNAJC3, DARS2, SPARC, KITLG, ATP2A3, DMPK, CERS2, PHACTR4, HAUS3, OR2J1, EDC4, KCNE5, MON1B, SLC66A2, CENPF, TMEM119, DICER1, HINFP, PRMT7, M1AP, HSPD1, TMBIM6, EREG, SMOX, KSR1, SCAI, KLRK1, TUBB4A, PTPRR, STIL, HLA-DRB3, MT1H, SLC6A11, PLXNA2, GIT1, KATNA1, IFT140, CEACAM7, CCR2, PTGS2, TRIM46, PRKCD, SELENOS, ENPP7, IL1R1, COL3A1, LZIC, CHM, GAA, DAGLA, GOLGA6B, CFAP119, FOXK1, CASP1, NEFL, NSD3, IFT22, MDM2, SMARCC1, KRAS, RAPH1, POGZ, TSPAN32, SERPINA12, THRA, GLRX, BST1, KIT, DHX37, BBS7, SIRT2, COPS5, PCLAF, RAB5A, ZFX, SCNN1B, STEAP4, CFAP157, C1QBP, SMAD7, LRP1B, GNA15, PTPRN, TNKS, NKX3-1, RAB29, BIRC3, NF1, SLC7A8, TRRAP, USP16, EIF3CL, DNAJB9, HSD17B10, WNT9A, HAS2, CD44, P2RY1, IFT38, OR2AG1, SPAG17, HABP2, RAI1, DYNLL1, SMPD3, SSX1, PDCD5, ENKD1, SLC35B1, PTPRC, BTC, KCNA2, MID1, TAOK2, SEPTIN5, F2R, CHL1, VPS54, FEZ1, PHEX, TRIM21, NECTIN2, FLCN, CTLA4, RNF207, CFAP65, NFE2L2, DNAJC10, GFAP, CYP2D6, KALRN, RAPGEF2, SUFU, KAT2B, NBN, FANCA, SEC24C, ATP5MGL, RBMXL1, LCP1, WNT1, MERTK, CRIPT, PVRIG, COX15, P2RY6, NPR2, BMPR1A, PRSS8, NDUFA10, TGFB1, PIGK, CEP120, CDH2, LYN, CAND2, VCAN, PTK2B, VPS4A, WDR47, PTPRK, SAMD8, NDC80, ZFP36, IL4, INHBA, EP300, TNNI1, DUSP6, RPL5, TRMT44, GLIS2, NLRP6, CAV3, MAP4K4, JADE1, CLN3, MIEF1, RNF14, TRIM8, DNM1L, IL21, HIP1, CLDN3, DAG1, SANBR, TANK, RPGRIP1L, RFPL2, SLA2, LIF, FUCA2, TUT7, GBP1, TMEM53, PGRMC1, BAD, HSPA1B, ATG3, CCND1, BIRC5, SLC25A26, ERBIN, CBLN1, CYP7A1, SKP2, PDX1, GPRC5B, NCSTN, TRIM40, UPF1, RGCC, TAFAZZIN, PAFAH1B1, SFRP1, RDX, FYN, SLC5A5, BIRC2, TPX2, STK3, LRIF1, PLCG1, EPHB2, SIX1, HDAC2, CASK, TRAK2, SIX2, DAPK3, HRAS, BTBD8, TTLL1, TSPAN14, SMARCD1, PINK1, PGP, HFE, COPG2, USP34, STARD3, DSCAM, GXYLT1, STX3, IRS1, FXYD6, SAV1, DOK7, OSTM1, DEFB103B, RIPPLY2, HAND2, SLC39A12, IPCEF1, DNAJB1, CTPS1, NAMPT, NEDD9, TOR1A, FHDC1, LTF, CD28, ITGB5, FASTKD2, CEACAM1, FRZB, CLIP1, HIP1R, TRIM28, GABARAPL2, CADM3, PGM3, ATP6V0A1, CCNJ, MAP1LC3B, SERPINB13, STAR, ATP1A4, HPCA, HCRT, CDK16, KCNK1, ERG28, HLA-E, HSD17B2, TELO2, GRIA1, NGF, HEY2, NCR3, SERPINE1, PFDN5, SLC9B1, TTC8, TNFRSF1A, CAPN6, GHRHR, IL1B, CDO1, PRKCE, UCP2, POMGNT2, BNIP3, PRRX1, SLC9A5, IGFBP3, SRC, ITGB1, COMP, CCL8, MBTPS1, XPO1, SLC17A7, NOX4, CLU, CTSH, SSB, PDCD4, MUSTN1, CBL, GARIN1A, LIG4, UPF3B, DDX11, CEACAM8, KRT82, AKT1, DNMT1, LGALS9, KDM3A, IL7, KRT2, TP63, ERBB2, RGS16, STN1, TBX21, FGD4, GJA5, TIMM8B, KCNJ2, ECM2, GLI3, IL36RN, DDX5, NLRC4, MAP3K12, CD300A, C10orf88, NPM1, SH3BGRL3, KLF15, GNAQ, GREM1, RAB15, RIPK2, SERPINF1, OSGIN2, MFAP5, EPHB1, PLXNA4, FOSL2, PIGBOS1, SYT11, BECN1, ERFL, PKD1, SYNJ2BP, MT-ND4, SERP1, DOK2, PPM1B, CCT5, PLCB2, MEF2C, CMKLR1, FUZ, CDH5, EPHA10, SLC26A3, NPPA, TSPEAR, NAP1L1, ATP5F1C, GSKIP, RANBP3L, GATC, PHPT1, THBD, NR5A1, MLH1, PPP6C, SLC24A5, EFNA3, ALOX15B, PYGL, WNT7A, CASP3, GEM, CNOT2, ERCC6, PSEN1, MRPS31, PHIP, RUFY3, SLC34A1, CD36, HECTD1, CDKN2B, CX3CL1, SIVA1, MED1, NR1D1, SFRP2, TREX1, PDGFB, RELN, CYFIP1, FOXN3, TMEM278, ATP6V1F, LRRC8A, PLXNB1, SMC3, OCRL, DYNLT4, BAG4, CHRM3, ITGA3, PCDHGC3, LEF1, NR1H4, FEZ2, CELF1, IMPG2, IRGM, DAB1, PTBP2, PI4K2A, SCAP, CCL4, SLC6A9, HEATR3, KIRREL1, SNF8, NRG1, TNF, NRP1, EML4, OTUD7B, CUL4B, CARD9, TTLL6, CLXN, BCL7A, DTWD1, MIF, NKIRAS1, PIP5K1A, RGS7, DNASE1L3, PRDM8, LRG1, CDKN1B, TMEM9B, GGTLC3, POLD4, TOPORS, CHTF8, TTPAL, RBBP5, NSL1, CCM2L, SSTR2, MAGEA3, TAMALIN, DHX36, RNF20, SLC35D3, ITPKC, RNASE12, H4C13, EPOR, ETFB, PLCD1, FBLIM1, CLCN3, CSNK2B, CACNA1S, EDNRB, GOLGA8B, STAT3, CLEC5A, IL17F, BBC3, PALLD, SPI1, MTAP, KIFC3, CYP1A2, LRRK1, GUCY1A2, DBF4, MRC2, CNTRL, LTO1, RFPL3, UGCG, USP9X, SLC12A2, CNR1, MMP3, IL18BP, MRE11, FGB, NPSR1, SCEL, DACT1, HRC, ATG7, SUPT6H, BMP8A, GPLD1, CCNB3, GLS2, RC3H1, PDZD7, PMAIP1, MC1R, CELSR1, IL6, SERPINA9, P2RY4, ERBB4, MTM1, BLTP3B, JAK1, NUDT16L1, CHEK2, SPOCK1, BMP2, CLASP2, HSD11B1, HOXD10, PRMT2, IL12A, EMILIN2, CRLS1, IFNA10, TERT, GPR17, CETP, GPI, WNT3, CHST8, EIPR1, DKK3, CTNNA1, CUL7, OTOG, GSTA1, DRD2, VILL, CPS1, ITCH, HAVCR2, TTLL8, CYP17A1, STAC2, GRM6, NSUN2, OR10P1, MORF4L1, GPX1, SCYL2, TGFBR1, SP1, GPR37, GMNC, SAR1B, PDZK1, CCNA2, HTR1D, IER3IP1, DNAH6, PTGER4, PTPN5, DDX3X, SMAD4, IL2, HLA-G, GPR55, ITGA5, FGF21, ELOVL3, FEN1, SCIN, FGF19, PLPP2, CAMKK2, RIN3, TBX2, CSTA, B3GALT6, HDAC4, PDCD6IP, CCPG1, EDN1, CHRNA7, GTF3C3, PDE8B, LEP, ZNF365, REST, WIPI1, RASD2, DHX33, FLOT2, MTTP, PROP1, LTBP4, SLC26A5, RPS18, FZD5, OMA1, ASAH2, FEM1B, SSH1, DTNBP1, BTBD9, LRP8, ERI1, NDRG4, RAB3GAP1, CHMP6, SPTAN1, MAGT1, PXN, RHOC, SLC36A2, SV2C, GRIK3, MGAT5, MOSMO, NTF3, CD33, DTNB, UBQLN3, IGF2R, BPI, PHF2, LAMP2, PIGL, HSD17B4, CHRNA9, MED6, PML, IL10, TSHR, CAPG, ITGAX, PFDN1, FGF4, LCE1D, MR1, CCNE2, DLC1, DPEP1, CD79A, PPT1, SMG5, LRRK2, NEUROD1, IGF1, UST, PROX1, PCSK1N, PPM1D, SCARF1, FOXF1, CEP350, BCL10, SRSF6, UBXN2B, BLOC1S1, TRPM8, ITGA4, RABEP2, RPS27L, CLCN5, HSP90AB1, NR1H3, INPPL1, DLG1, MAMLD1, PP2D1, SORL1, SAMHD1, FPR2, TNN, CFAP43, HLA-DRB5, TBL1Y, CDKL5, NOD2, ITGB3BP, HADHA, MET, LGR4, PAX8, F2RL1, DIAPH1, LPXN, GPR63, SH3RF1, CNOT9, RIPK1, RIPK3, CREM, PBRM1, CEP85, CHIT1, HNRNPD, NOG, DNAAF4, HSD3B2, ID2, DOCK7, NDUFV2, TENT4B, YIPF7, SPAG1, MAP10, GEMIN2, CAMK1G, FARP2, TADA3, CCNK, FFAR1, FOXC2, CRYZL2P-SEC16B, RABGAP1, BTK, FOXA1, NSUN4, CIB1, RABIF, TLR7, EPB41L5, GNA13, HCRTR1, KIR2DL4, CACNA1B, EPPK1, SPINK1, GATAD2A, KRT1, TGFB3, CHAT, RNFT2, GGA3, DISC1, GPR142, NCOA3, FCRL3, PIGW, MT-CO2, IL23R, PPFIA2, KCNU1, SIPA1, GDPD3, ICOSLG, CRKL, GATAD2B, OR2A1, CSHL1, ARK2N, SMCR8, FBN1, LUC7L3, TRPM4, DLX2, BTG4, RAB11FIP1, SLC25A5, VAMP8, CPEB4, LCLAT1, IRAK2, CD207, PALM, DTYMK, SLC38A2, KRTAP4-9, OTUD3, TAF9, EPHA2, VCAM1, NDUFS1, NQO1, CLDN18, SRD5A1, USP47, GNAZ, HNF1B, LRRC14, LGALS9C, CDK19, CNN1, PCBD1, TACR1, TIAM1, LGI1, PLD4, SLC4A8, CROT, NFKBIA, NR1H2, IBTK, PRKDC, CNTF, SGK1, TOP1MT, VSTM2L, P2RX4, PLA2G2A, DCTN1, SRM, RAN, FLOT1, CSPG4, CLDN1, DOK5, NDUFS2, CAB39, CEP250, VDR, CDCA8, UBQLN1, B3GALT4, CDY2B, VAMP1, RPS4Y2, SLC48A1, CCR3, CHMP1B, CEP135, TPM1, CGAS, EDN2, PAK3, NUP155, COL4A2, FKBP4, UBA5, GALNT16, MAP3K7, CSNK1E, SET, SCPEP1, SETD2, TOMM20, LDLR, ILDR2, SLC18A1, NTN1, CLSTN3, SLC9A7, CUL3

Column: peerj-13-20467-s006.xlsx-c5_go_v2023_2_Hs_symbols-Unnamed_161
Genes (1020): SLC45A3, KRIT1, DERL1, CPVL, SHROOM1, C12orf57, SC5D, KY, MYOG, SPRY4, TRMT5, MAP1LC3B2, DNAJC13, EPHA1, TOP2B, SLC5A6, KLHL3, BECN2, MSX1, CRLF3, SSNA1, PNKP, RNASEL, P2RX7, PECAM1, ERBB4, GPC3, HPS3, NTN4, NR4A1, SEC22B, IER3IP1, CDK5, PSPC1, PRMT1, DBH, SFRP2, BET1, FHOD1, PLCZ1, PARVA, GXYLT2, PAK1, RNASE13, IFRD1, KRT83, RPL13A, SIDT2, DYNLT2B, DEFB104A, EDN3, NRP1, OR10Q1, SESN2, MMP9, WNT3A, DRD4, GREM1, SAXO1, CSE1L, PPA2, HTR5A, PABIR1, IL12B, VEGFA, INCA1, ARF4, RB1, DENND1B, NSUN2, MAP4K2, ENPP3, ITPR3, TIMP1, DTNBP1, CFAP206, THADA, TCAF1, PLA2G3, PF4, GPM6B, FOSB, CYP2E1, DNASE2, FLCN, EXOSC3, RER1, DYNC1LI2, CFAP45, DAP3, BTG1, PDXDC1, IFNA13, GUCY1B1, FGFR4, NDNF, CHEK2, BCAS3, GLMN, LHFPL4, IL27RA, CRKL, TLK2, IL17RD, HSPA1A, EFNB2, PPP3R1, TANK, CDH6, SUN5, NR1H4, BBS9, FCHSD1, STK39, CLDN34, MUC7, IL33R, COX16, ITGB6, GNRHR, LDLR, UBQLN4, ATP5MC2, FST, BIRC6, CCAR1, ERG, COMMD1, GDF2, PIP5K1B, MID1IP1, CDKN1B, RIPK3, DLGAP5, GSX1, TAL1, RNF34, FKBP4, SPN, VTI1A, CNOT9, PPP1R3E, KCNG1, LYN, IHH, LAMP3, SLC35B2, CSNK2B, KLF4, ITPKC, CHMP1A, FZD6, IFNG, WNT7B, MIB1, HIP1R, CUL4A, MRGBP, HYKK, NKIRAS2, ATP6V1G1, IGFBP4, MED7, TNN, CADM1, TCERG1, GIMAP5, TTLL11, RC3H2, KCNU1, KPNA1, UGT8, DCK, IRS1, UQCRH, MNAT1, CCR1, VPS4B, HLA-F, ATAD3A, CAMTA1, ITGB4, ZNF830, BLOC1S2, DRD1, GPSM3, BAG6, EGR2, CLEC6A, CBFA2T3, EDN1, NOTCH1, G6PC1, TAFA5, DUSP29, EDA2R, DHX38, PALD1, PLEKHA1, GABRB1, GPLD1, CCNJL, STAC3, HNRNPH2, GGT1, PLPP3, RAB7A, RAP2A, C21orf91, MRLN, TSG101, MAP3K13, SELENON, FGF13, RIPOR2, IL37, XBP1, PDGFD, GTPBP4, PIGB, STAT3, IL4R, HGF, SPTB, CLNK, PTGES, TFPI2, EPO, VTCN1, SERPINB1, GALNT17, CPLX1, DNAJC18, HAX1, ELOVL4, TRIM46, CRYL1, RND2, SMURF2, SHISA6, HNRNPD, SCCPDH, LGALS1, PLXNA3, DLG5, NR1H3, LLGL2, VCL, NKX6-1, CDKN2C, FEM1A, BTBD8, HLA-DRB4, MORF4L2, CHKA, KCNJ8, SAMSN1, PLXNB1, WNT5A, CD38, IKBKG, CDH23, KLC3, GMFB, CD2AP, SETD4, GCSAM, SSTR3, SLC7A9, PLA2G15, HSD17B10, PTPRD, TAF10, ESR1, TBX1, CHIA, MDM4, GHRL, CLOCK, CR1, RYK, PCSK4, MEN1, TMC1, RAB17, RIOX1, CASP6, RHPN1, ELAVL4, NOS3, CCNF, SLC28A3, PCK2, EPC1, CX3CR1, FASN, SLC6A12, PTPRT, PPM1E, NR1D1, WFS1, CD36, OR2T29, ITGA6, RPL23, XYLT1, IRS2, FLOT1, METTL21C, SMARCC2, STEAP4, MTSS2, RPL6, CCND1, CLIP2, KRT25, RAMP2, SGSM3, CLEC10A, CASQ2, PID1, PARP1, IL7R, NQO2, PDGFRB, ETFBKMT, CIB1, PDX1, KATNAL1, ERMAP, IMPACT, MYF5, KRTAP5-1, RNF144A, RALB, IL15RA, TULP1, LEP, SRD5A2, FOXK1, UBE2N, F2RL2, RGS14, GARIN1B, ZFP36L1, HOXD13, RPL29, DAB2IP, VEGFC, NDC80, DENND5A, EIF3D, NSFL1C, CSRP3, SESN3, GRM6, CCDC81, DHX36, NDFIP1, FGF2, PLXNB2, VMP1, BCL11B, PIRT, CENPC, FOXP1, GFI1, SLC9B2, SLC38A3, PSME1, FIS1, CH25H, RBBP7, EDNRA, SPHK1, CD209, SLAIN1, PTN, MICALL2, FOXE1, TSC2, DYNLT5, CREM, KCNK10, MTMR1, RSPH1, NUDCD2, SPAG8, SPRY3, CCL19, TUNAR, P2RY2, ERCC2, NEO1, CPHXL, SIRT7, BRIP1, TGFBR1, SMC4, PER1, UPP1, SMPD1, MANBA, COL4A1, ATG4A, IGSF21, KCNA3, RBMY1A1, PTGIS, LTA, BMP8B, MAD1L1, CANT1, POLE3, CCND2, ITGA5, STAU1, SBDS, CD34, CSTB, PTPRC, GMNN, OGG1, RPS19, CLN8, TMEM53, PRICKLE1, SYT6, UCP2, NPNT, EPHA3, INHBB, KSR2, B3GALT5, SIX4, PCBD2, MAS1, MCOLN1, HAUS4, NLRC3, PRLH, LZTS2, LIMD1, SLC12A6, GLYR1, PPIF, TRMT11, DLD, NINJ1, POPDC1, CLDN18, NKX2-2, SUDS3, KCNJ3, SCN11A, PRTFDC1, CAPN2, TGFB2, RSAD2, ZDHHC6, PIGL, GLUD1, CNIH2, CEACAM1, KCNAB3, MSX2, INIP, CDK1, TAOK3, RALGDS, FOXH1, PUM1, HES1, CLCN4, LRRK2, PPP2R1B, SETBP1, PURA, CACNA1C, PTK7, PHLDB1, USP35, SNX18, PTPRJ, PDXP, TGFBR3, CUL7, SYCP1, BIRC3, FBF1, KDM1A, TNFRSF1A, CAPRIN1, DLG2, DECR1, PCID2, TMEM108, TWNK, ATP2B4, IL1A, FUT4, CHST9, HSD17B3, LYPD4, PATL1, PREB, OR2AG2, EFNA3, HSP90AB1, DLG1, HLA-E, SNAI1, WDR62, IL6, EFTUD2, SLC15A4, TIMM9, CUX1, SYK, CACNA2D1, BMP4, HSD11B2, CAPG, GOLGA2, DUOX1, TEP1, AKT2, UPF1, CARTPT, SNAP23, VCP, KIT, MMP14, ITGA8, MAPK14, CNGB1, CEP44, GNAQ, CTSG, SNAP25, KXD1, VCAM1, GBA1, TNFSF18, GJA1, STX12, XPO4, SIX1, RHOU, HADHB, DMD, SSH2, UBA6, ZGLP1, CNTROB, DNAJB12, CD300A, CELSR2, IFNB1, NMB, SLC36A3, TWF2, NDUFV2, IRF6, FAM162A, MROH2B, CRBN, CCNB1, INHBA, UBQLN2, FGF8, FGF1, CPAP, TNNI3, NCOA1, MAGOH, BST2, OVOL1, TBX3, ATP1B1, CCR5, RAPGEF1, PI4K2B, SERPINA12, LGR5, NECTIN3, VPS18, PLA2G2C, NOC4L, DCAF1, ERN1, HECW1, CEP152, CYP7B1, CHML, TWSG1, HRH3, PLG, TLR3, SEC24D, MYL7, MIEF2, RNF8, CPA3, GET1, EMC1, C1QL1, PLEC, WDR12, SPPL3, FZD5, SLIT1, NRDE2, SLC39A14, TTLL9, NTSR1, TCIRG1, JAK2, LRP2, NEDD8, ERCC1, PRTN3, PGS1, FLNA, NLGN1, CERS1, CD6, CNR1, HIF1A, EPRS1, PLCB1, JCHAIN, SLC51B, VAMP2, SH3YL1, MRPS33, TLR8, ALOX5, UBE2O, NFKBIZ, SLC6A14, ASL, UBR4, CNOT7, NLRP1, SERPINF2, PRCD, ITPKA, HEXIM1, SHB, GPR35, MYD88, NUP188, ESPL1, FMN1, PIN1, MKKS, USH1C, SMARCA2, LXN, CAMK2B, GOLGA6C, OSBP, HDAC5, NEUROD6, PKN1, PLCB3, TTC28, SUV39H1, ERC2, IDH1, CDC20B, CIDEB, GPR143, BCL7B, SPOP, SOX10, CCR2, DMPK, CDYL, PDPK1, GIP, KIR2DS2, SZT2, POMT1, WNT3, TPPP, STMN2, NDE1, DIXDC1, SYT7, MAGEA6, OR2J2, RHOQ, LAYN, HCRTR2, CTF1, NR2E1, RNLS, TOP2A, CNNM4, EXOSC2, GSN, MBP, CFD, GRB10, RFPL3, PEA15, EDIL3, SLC5A7, BRAF, AVPR1A, SCLY, BRWD3, PSRC1, H4C14, UFL1, NCAN, SERPINB3, TGFB1, KANK1, TRAK1, UQCR10, CTNNB1, CEP290, HBEGF, DNASE1, NDUFS2, CASQ1, TRAF2, ST14, BAG4, DBF4B, CHST11, QPCT, CHRNB2, NOD2, ATP5PB, ERBB2, COL4A3, FASTKD3, CROCC, FABP5, GANAB, PIK3R1, MDM2, NDUFA11, SMG7, CD79B, OXSR1, MR1, SDE2, PUF60, COPZ1, NDUFV3, CCNL1, CGAS, HOPX, DDX42, DKK1, CCR3, LRRC19, VHL, NSUN5, PTX3, SCARB1, CABP2, IRAK4, PIGM, PEX1, SNRPB2, HSP90B1, PLAT, PDZK1, RASL11B, GPR84, DVL1, SPP1, TP73, GATA3, PTPN6, RAB11FIP3, SKAP1, RAMP3, C4BPA, BBS7, FBXO44, PAK2, IFT172, SRC, HLA-G, CD160, IL23A, IFT27, IL4I1, RABGAP1, LTV1, RPL13, FADD, SOST, CSNK2A2, DNMT3A, GTF2H2, BTBD9, CFAP126, RCAN1, CBLL1, C19orf12, LIF, GRIK4, DLX3, EIF2S1, POLE, OTOGL, MAP9, MAPK7, BPTF, HDAC4, KCNH4, MBTPS2, DOC2B, CMA1, NR5A2, TMEM38B, IL17RA, DAOA, MIF, FGD5, SIRT1, DPP10, SLC9A9, HHEX, TMEM14C, UCP1, HELT, PCNA, RGS2, RAB29, JAZF1, TNF, RPS5, CYTH2, MAD2L2, SLC18A2, CDHR3, SERPINA6, PAFAH1B1, HDAC6, FOXC2, SMARCA5, STAT5B, CACNG8, CAMK2A, ATP5F1D, TMPRSS6, DAPK1, RYR2, DOCK9, KCNV1, VPS36, KANSL1, PHAF1, CD33, LEF1, ITGB3, CHMP2A, FANCD2, LGR4, PICK1, DOK3, MT-CO3, MECP2, CYP1B1, CEBPB, WAS, DDHD2, PLPP4, GAPT, B3GALT9, SLC25A51, FOXK2, TUBA1A, NR4A2, STARD3, DOK6, APPL2, DNAH7, CXCL12, PRKAR1A, PPP1CC, FKBP1B, PAPSS2, RAB3GAP2, GP9, SUCO, RAPGEF3, STX4, LILRB2, CBLN2, PRDM9, MT1HL1, GEMIN4, C1QB, LGALS9, COPS8, ONECUT1, ATP6V0A4, PCCB, NAMPT, DOK7, BMPR1B, RPS6KA4, GSTM1, CBLB, HRG, DND1, CADM4, FZD4, SORCS2, GRIA2, PALM2AKAP2, UQCC2, CCT8L2, NOP53, BNIP3L, RHOJ, CYC1, SCARA5, RDX, ATG9A, CEBPA, BOK, TRIM22, SMARCD2, HSPA8, PFDN2, MUC20, FBN2, CLEC1B, CERS3, GABRA5, TUBG1, DPF3, RANGAP1, FERMT1, IL6R, CEACAM8, FNIP1, SMAD1, PROX1, PCDHGC4, VTN, POLH, LRG1, PDK3, PPM1N, DIP2B, CIDEA, SLC38A2, GLTPD2, CKAP2, WDR82, TEX14, TRPV1, EEF1B2, PITRM1, PTPRN, CDC42EP3, FIRRM, PDLIM1, GABARAPL1, FLRT2, SHOX2, RFPL4A, GNB2, MAD2L1, SLC17A8, CCN1, METTL25B, FCGR2B, KPNB1, YY1, HTR1E, SLC9A8, PLXNB3, DTWD2, CMYA5, IL13, SERPINE2, FOXA1, CRPPA, SLC26A6, THBS1, EML5, CYFIP2, MAP4K5, MC3R, CNOT1, EGFR, ZBTB7A, SH3GLB1, DROSHA, BLOC1S6, RGS8, CCT7, POFUT1, CCL5, SCNN1D, TBX2, CFHR1, FGF10, CDK2AP1, CLXN, TRIP11, CEP85L, OR2A12, SLAMF1, CASP4, SPSB4, NIBAN2

Column: peerj-13-20467-s006.xlsx-c5_go_v2023_2_Hs_symbols-Unnamed_162
Genes (1004): MAPRE3, SMTNL1, GTF2H5, PPP1R15A, TAL1, FER, XYLB, SUFU, COPZ2, SMARCA4, GFER, HAUS5, SNAP29, LILRA4, DECR2, WWP1, LTB4R2, RECK, SMYD1, CIAPIN1, C4BPB, FOXO1, NME1, KRT16, C10orf71, HTR1F, MSTN, CYLC1, GRIK5, IL6ST, FREM1, KANK2, SYK, SPAM1, NDUFS3, POLD4, NOS1AP, XIAP, SGK1, KCNH2, TRPM4, TMEM259, TMOD3, CCND2, RGS4, MAPK14, TBXAS1, WAC, IL23R, CERS5, IL18, NKX3-1, ZPR1, RPS6KA5, RBM14, ONECUT2, CLEC7A, SNRPC, TNN, HTR1B, SRF, FOXA2, MGARP, HFE, SCAP, CAPRIN1, TUBB4A, GPX1, DDO, CSF1R, TBX21, DNAJC19, EFNB2, NPSR1, TCF7L2, CORO1C, PAK3, IL1B, TNFAIP6, LGALS9, DNASE1L3, B3GALT6, KRT27, COX17, UCP2, GPER1, EGF, FLT3, LILRB4, PIP5K1C, CKAP5, DGCR8, C1QBP, SPOPL, SRGAP2, ITGB1BP1, SPTBN1, BRAP, CELA2A, CEP89, BLID, PHB2, PLPP4, HCLS1, CATSPER1, SLC34A1, NECTIN4, MACF1, RYR2, RAPGEF6, GRIA3, NRP2, ETFDH, CHMP7, SNF8, EXOSC4, KCNH5, SMAD3, EEF1D, CTDSP1, SESN2, ZFP36L1, CACNA1D, LIPA, FBN1, CUX2, IL17A, TNFRSF10B, NOD2, CLEC4F, VAMP3, EHD3, THBS1, TRAIP, PCLO, KNSTRN, S100B, RASA3, STAU2, PLA2G2D, FBXO4, STX7, TXNIP, TRIM27, GDF9, GBP1, NKX6-2, CSRNP1, CEBPA, CFAP141, PERP, TRPC5, ERCC2, KDM1A, CBLC, ROBO1, CHP1, DISC1, CLEC4D, CENPU, FOXP1, COPS8, TOP2B, STARD4, TULP1, FANCM, PRRX1, C1QL1, FIS1, CENPE, STXBP1, DAG1, TAOK1, SLC25A31, CCBE1, LATS1, CIDEA, VWA1, TPBG, CHSY1, VPS4A, JADE1, RPL3, MYBBP1A, SWAP70, TCAF2, CFAP221, TTLL4, DAB2IP, POLE2, RBP3, BTG2, IHH, ILK, L1CAM, SLC35B3, LILRB1, PCSK5, CDK2AP2, TULP3, RUNX1, CD36, HLA-B, SGSM3, CSNK2A2, RAPGEF2, CHMP2B, RBBP7, RENBP, EIF4A3, ITPKA, MKKS, MAP3K7, RAB3IP, USP7, RHOA, HOXD3, ITGAV, SH3GL3, PTEN, CPLX2, RUBCN, HSD17B4, DCAKD, SLC5A8, TGFBR1, GABRB2, GPC4, LUC7L, SCN1A, KCNV2, SPRY4, CD74, RAB7B, FKBP1A, RIMS1, DNPEP, GGT5, RPF1, GOLPH3, LGR4, METTL2A, HLA-G, PUS7, ECT2, FGF20, PLSCR1, CHGA, NSDHL, CEP295, F10, FLNA, STK38L, SERPINE3, HTR6, PTPN11, PDE8B, SLC9C1, HSPA6, TMEM102, VEZF1, LHX1, ETNK2, ATG4B, PTGS2, NEK11, RBMY1B, CASP8, CFAP54, EPHA4, INPP5B, MYLK2, HECW1, SLCO1A2, CEP57, PLAU, MCEMP1, LAMTOR5, MED1, FOSL1, RAP1GAP, EMC10, SMAD2, DNAH8, ATP6V0D1, GPR146, NDEL1, GSDMD, MT3, DMPK, ZAN, NR4A3, KLRB1, STAT3, UBQLN3, BCL7C, SLC25A52, XYLT2, SIRT3, NAA35, NUPR1, NR1D1, ESYT1, CADPS, PFDN4, CDC42EP4, GMFG, CD3D, FH, DMRT1, KATNAL2, SELENOS, CRYAB, ERN2, HEXIM2, DZIP1, PHLDB2, MAFA, GJA1, CD80, LAMP5, DHX9, DAB2, MCCC1, WASF2, DLST, INS, HSF1, CD40, PAX8, CDH3, PPP1R3F, FERMT2, LIN7A, CALCR, MICAL2, IL12RB1, PTK2, UBQLNL, PLXNA4, SORCS2, DLC1, RIPK2, USP16, RUVBL1, DRD4, PLA2G4A, MYCBP2, HPS5, SNCA, SSH3, CIDEC, RNF157, DEFB104B, JUN, TNK2, LACRT, TLCD1, SNAP25, CTH, SGCB, PFN1, CTR9, SPAG5, PLEKHA4, PLCB4, CPN2, DUOX2, CACNA2D2, CDHR4, FBXO6, ERC1, MRNIP, TGFBR2, CFHR2, HIPK1, CNEP1R1, GHSR, MT-CYB, FBXL19, MAD2L2, CUL4B, SMURF1, HSPA5, FFAR2, PLXNB3, PARP1, CRTAP, CNTF, RAB18, LAMA5, RGS9, CLOCK, RAC1, CD300A, CNOT4, JMJD1C, PKD2, COL1A1, TBX4, PJVK, BLTP3B, GPRC5A, CORO1A, RBBP5, SKI, SLC4A8, ATP5IF1, CYGB, STC1, PMPCA, PIGM, KHDC4, PPM1F, LGMN, GOLGA6D, XPO5, GREM1, THBS3, DAP, HLA-DRB5, CMKLR1, SLC6A13, NUF2, MEIOC, CCNG1, USP36, DGUOK, PNPLA3, FUT7, MDC1, GNB5, VEGFD, CYP8B1, GRP, NSUN3, PKNOX2, PARVB, LFNG, DET1, HGF, DPP6, RAB1A, PMF1, PRIM1, CHMP2A, LGALS1, EPO, NSUN2, EFEMP1, PDZK1, SHISA7, EXOSC5, SCP2, ATP1B2, LYPD6, SLC39A4, PER2, SEC31A, VEGFA, DTX3L, IARS1, CEBPB, PICALM, DSTYK, IL4, GUCD1, BSG, SMO, KCNV1, MT1M, ATAD3B, COX11, NECTIN2, EDN1, P3H4, AVPR1B, WDR47, CCR10, PZP, NDUFA12, MNDA, CBL, ETAA1, NOTCH1, DOK4, WNT1, DBN1, CST11, DLEC1, MDM2, DVL1, FLRT3, CCT8, NUP85, TBC1D10A, NEK6, RALGPS1, CCNL2, PRMT1, KRTAP5-10, CALR, CCR7, EGFL8, PLOD1, SHH, ESR1, POMT2, IFNA14, CALCOCO2, MID1IP1, OR10R2, CDK10, PREPL, FAM3D, TCF25, DMAC2L, ARV1, NCOA2, PIGN, IRS2, LRP3, VPS51, HDAC7, NGEF, MYO1A, GCSAML, MED8, NLRP3, GOLGA8G, IDNK, CHFR, DDX17, CPXM1, ELOVL5, SGTB, MRPS34, DPP4, BCAP31, CCL2, USP33, CRK, IFT57, GNA11, UBQLN4, BCL11B, SLC9A8, NMD3, SERINC1, OGT, ESR2, BLOC1S3, CDK5R1, STAT5B, FUZ, IL36R, BMPR2, CCR3, SYN1, GLUD2, WNT11, GPR75, ATP5MC3, CAPN3, EPHB2, UQCC2, INO80, SLFN14, KLC3, PPP3R2, INSIG1, VIL1, CAMK2B, PC, TRPV2, ATP5F1E, PRKCD, VBP1, CABP4, ITK, STK4, TNF, EDN2, ING2, SEC16A, PIK3C2A, CDC6, DLL1, CTSS, WNT3A, PDS5A, CFC1, COLEC11, H4C15, SLC10A1, ITLN1, MAP3K4, PIK3R2, FOXH1, ARF5, FSAF1, ROR2, G6PD, EGLN3, HOMER1, MECP2, SURF1, MMP14, FKBP8, NEB, HES1, OR2T3, FZD9, PRPH2, SIX2, DCLRE1B, MPO, ELOB, ATP6V1G2, MKRN2, UBA7, SSTR4, INCA1, CD109, KRT84, YAP1, THOC1, BRME1, CGAS, EPHA2, OLAH, CAMK4, LMNA, FGF23, IGFBP5, CDH7, GNL3, FMR1, KLK3, KCNB1, TIGAR, HORMAD1, PTPN2, SAFB, TLK2, LSM14A, MYD88, EML6, GPR143, GUCY2D, FASTKD5, TCP1, CARNS1, RNF144B, VPS37A, MDK, CD24, RRM2B, DHX8, GRB7, CNIH3, TACR1, HIPK2, TYRO3, DDX43, GLYR1, PDPK1, IL13RA2, SLIT2, ISL1, P4HB, CD33, HBEGF, IRX3, JAK1, DNM1, TRMT112, TLR9, SLC12A2, ITGB7, PCK1, QKI, SSX2IP, CDKN2D, POLDIP2, RFPL4AL1, RCC1, PDE10A, ITGB3, KCNK12, CDK5RAP1, GUCY2C, POGLUT1, YY1, JAK3, FHOD3, KLHL25, ROBO2, HNRNPH2, CLCN5, FN1, TMC2, GNPNAT1, MOB1A, CERS4, PLD1, PALM3, IL6, ALOX5AP, NHERF1, RAB21, SIRPA, DBNL, COL18A1, HCCS, BCL2, PRMT6, CSNK1A1, NLRP1, GALNT18, FGD6, NRARP, SETD1A, SNAI1, HEY2, ASNS, NPM1, HNRNPU, LAMA2, DLG4, PPARGC1B, MTMR14, TAF12, GPAT4, GK, TUBG1, IFNG, RHPN2, COL4A2, GABRA6, VPS4B, TNFRSF1B, CHRNB4, RIPOR1, RUNX2, CSPG4, SNTG1, XRCC1, C3, KASH5, P2RX4, FOXF1, GALNT11, PDGFRA, BMP5, CEP19, CNOT3, TPR, TCIM, KCNJ5, SERPINA10, NLGN2, CCL7, PEX10, PAAF1, RELN, PRKCZ, UCN3, TMPRSS6, CNP, CCS, CHKB, SIK1, SAMSN1, HRH4, CPHXL2, PATL2, PTPRO, RAB27A, RYR3, CCNK, CERT1, CLDN4, PFAS, MAPRE1, TELO2, OPRD1, RAB11FIP5, CAMTA2, PF4V1, UNC13A, OR2J3, PDCD6IP, RFPL4A, CRY2, SERPINA7, PRDX2, DNM1L, GPSM2, CCN2, GAL3ST3, ERFE, PXN, SLAIN2, NAMPT, CCNI, ATP5PD, SLC18A1, FCHO1, CCDC32, POLI, TGM3, UQCRC1, GRHL2, PAFAH1B1, BST1, MREG, RPLP0, SKP2, NR1H4, SHROOM2, SNAI2, PHOX2B, RBBP4, SLFN11, NKX2-5, TCF21, HSD17B11, RPS2, CX3CL1, FGFR1, FOXK2, CYREN, TAF5L, COBL, USH1C, DSC2, CORIN, YBX1, MICOS10-NBL1, ERBB3, IL10, TNNI3K, CYP2R1, NF1, FBXO45, FAM161A, RBCK1, FGF10, IGF1, EXOC3, TRIAP1, PDK4, CD3E, CDCA8, GMNC, NDP, MAPK1, CAPZA1, KRAS, POLR1E, PDE2A, PELI3, UBE2B, CFP, SRPX2, GCNT1, MYOZ1, SEC14L2, CLIP3, DPP3, RNASE2, OSM, SLC38A1, BFAR, HDAC6, IL4R, MAPK8, CD226, ERCC1, DCUN1D3, PTPN7, KBTBD6, CCDC85B, TAS1R2, SLC38A3, TRIM46, NOTCH2, DRAM1, STAT6, DNMT3L, TENM1, OR2AJ1, SCNN1G, GPD1L, GABPB1, EEF1E1, HECW2, INSR, BAIAP3, OR2A14, TRIM58, POT1, MRE11, PDZD11, SMARCE1, SGSH, CASR, IGF2R, GSTP1, GAS6, MAD2L1, DUS1L, MAEA, OOSP2, CNOT10, RSPO2, HGFAC, SH2B2, C1QTNF12, HAUS1, PVR, HSPA1B, BRSK2, CCNB2, SLC6A17, ITGA6, ERCC3, DRD2, HTATSF1, BIRC7, CHMP1B, PHLPP1, SHCBP1L, VAMP1, ZMIZ1, PSME2, SLC13A3, SLAIN1, KCNA4, CPAP, BEST1, BRCA1, PDK3, CRCP, SLC18A3, KPNA2, SMARCD1, PTPRN, NUP214, BAG5, NSMCE2, CTSL, NEFL, PPEF1, MEA1, GLS, EIF3E, IFT20, LYN, B3GAT1, C1QA, RIOX2, CRY1, NOS1, CLSPN, RPS6, VAPA, DNASE2B, SUV39H2, SPRY2, BTBD8, DYRK1B, CASP6, SLC38A4, SNAP91, PTPRT, CISD2, CYP20A1, RAB13, DNAJB2, FNIP1, SFTPA1, CELSR3, DLX4, MAGOHB, GATA3, PCDHGC5, SERPINB10, MAP1LC3C, WRAP53, TRMT6, SQSTM1, CHN1, ATG9B, BNIP2, ZEB1, OOEP, ALDH18A1, SLC9A9, NR1H3, DVL2, HSPA8, PLXNB2
